Paper: PMC8892337 (part 2 of 4)
Source: Rummagene, which extracts columns of genes from supplementary tables. Genes are given as human symbols even where the study used another organism, and not in the table's order.

Column: pnas.2107406119.sd01.xlsx-Downregulated_genes-genes
Genes (1899): IRX1, CCNE1, FGF4, CHRDL1, SALL1, CRMP1, COPG2, COPS7B, ESRRB, PCSK6, ZNF318, RPP40, SETD1B, ACTR2, TMT1B, METTL16, ARHGDIA, BRD2, NFIC, PARP16, GPX4, RBFOX3, TBXT, SHANK1, FZD10, UCK2, STK32B, MCOLN3, FANCL, CBLL1, MN1, KDM8, DOCK6, EVL, RIMBP2, PPP1R1B, SLC13A3, ACTMAP, CEP41, SLF2, COL23A1, CALML4, ID3, NCOA1, PFKFB2, UBAP2L, TIFA, NPR1, IER3, VAMP8, SLC39A8, C16orf89, EPHB1, NR6A1, RPL29, ZNF92, RIMS4, ZSWIM6, SH3RF3, CA11, STRA6, AURKC, FRZB, DAGLA, DTNB, UTP4, MEPCE, CIT, ETV5, MT1X, IL10, SLC25A18, ZDHHC4, EVX1, ACACA, CDC42, BFSP1, CBR4, KCP, SERINC5, RBMX, ELOVL6, RFWD3, RSPO3, MBNL3, APOL3, TRANK1, POGZ, DUT, PSD3, FAM91A1, OBSCN, PRKACA, PCDH1, LGI2, MCRS1, EFEMP1, SALL4, INPP5J, PLPP2, PXMP2, IMPDH2, RAB1B, RIMS3, ZNF639, HIP1, MND1, PREX1, S100PBP, TNS2, LRRC4, SORBS1, EPHX1, MTSS1, DNAH9, DOLPP1, SH3PXD2B, CNKSR3, MPG, DDX20, RAB8B, WDR86, SEZ6L, RAB40C, DNAJC11, MYORG, CLDN11, ADRA2C, PAQR4, SYNDIG1, NUDT6, ELN, ACTN2, CDK18, GLUL, MLPH, FUS, FH, FOXN3, EEF2, BAIAP3, HHLA1, NTM, ZRANB2, SARS2, MCCC2, CCDC171, C1QL1, MAPK7, GATA6, LMNB2, CAMK2N2, SDF2L1, DGKK, TLE3, NUP54, MAZ, FOXB1, POU6F1, KDM4A, ZNF385C, MANEAL, NSD1, PPFIBP2, SAMD1, HNRNPR, MCM6, PLA2G6, EBF2, ATF7IP2, SH2B3, MFAP4, WNT5B, PRMT8, SSBP1, LSM7, PLXNA2, NIF3L1, MCHR1, GYG2, SERPING1, MCM5, RBM14, TRAF2, RAD54L, ABTB3, TK2, WASF3, RHBDL3, MYLK2, ALG10, FGF17, NREP, LRP8, ASPM, POLE2, NPFFR2, PYGO2, GJA5, TTI1, COL26A1, TMEM218, GPR19, TMEM132B, CNNM4, IFITM2, LRRC10B, ACSF2, PRMT1, BMPER, CDKN1C, LARGE1, SLC7A8, TEAD4, CRABP1, CHAMP1, ANAPC15, KCNJ5, ABI3, ETAA1, MFAP2, ATP5F1A, APOOL, DLG2, PSMD11, CHCHD5, GMPR, YLPM1, ZMYM3, SAMD13, AFF1, SDK1, WNT3A, SPOP, ING2, DCLRE1C, E2F4, ADAM11, ZNF740, MAFA, RFT1, PHGDH, SP6, IL2RB, TMEM39B, GRAP2, MTFMT, ABHD11, ASIC2, MYL10, ZC3HAV1, EPHA8, KHDRBS3, SOX4, PANX1, BHLHE22, MTFP1, N4BP2, RBM47, DCXR, GLYR1, CPXM1, CRTAM, GLB1L3, SIAH1, AGMAT, LSS, PPP1R1A, GPD2, SF3A1, CASP2, CRACR2A, DEPDC1B, CTDNEP1, NDC80, ARHGAP32, MLLT6, CGGBP1, FAM169A, SNCB, DARS2, ADAMTS19, UNC5C, HNRNPH1, PGGHG, CASP8, RALY, LRRC8A, NDE1, PDE2A, ARHGAP28, MAOB, WNT3, EDARADD, FOXRED2, MBD6, MVK, FBXO5, CYB5A, PRRC2A, HOXB1, CPSF3, IFRD2, ORC1, PCGF2, TBX22, FBXO11, CCNF, ZNF217, SMC2, GREB1, ZSWIM4, SDAD1, BABAM1, DHCR24, CDC45, KIF2C, TMPO, GBX2, PTGR3, CLPB, GYPC, IER2, DYSF, ZNRF3, TAFA5, ERF, ARGLU1, TIMM50, CDX2, SLCO5A1, RASL10A, SAV1, ITGB5, CDA, RAB3IL1, LHX2, SSBP3, MKNK2, ISLR2, RPS25, DLL3, ADGRL1, NAA50, DCLK3, FGD6, TLE4, DROSHA, S1PR5, SETDB1, BICDL1, RARG, LTBP4, ALPL, PPP1R14C, KIF21B, TRA2B, TICRR, SYNGAP1, NAV1, NIP7, AMBRA1, ZBTB10, ZNF397, ISOC1, WIPF3, MED29, DSCAML1, VAMP5, MATCAP1, HAUS6, UBE2C, KIAA1755, VANGL1, CORO2B, PRR13, GCLC, ABHD17C, KEL, WDR6, PRR22, PBX2, ZNRF1, ROR2, ENHO, THAP5, SAPCD2, RAD9A, E2F3, SCN8A, CMKLR1, HAPLN4, ZNF821, IFITM3, ELP5, KCNT2, STIL, MPND, ZMAT1, SF3B6, MUC3A, MMRN2, MARCKSL1, HOXD11, LZTS1, CTCF, UNC5B, LRP12, E2F8, RASGRP2, NOS1AP, MYO1F, PTP4A3, FGF19, TBX6, HSD17B4, NKD2, MUTYH, DOK1, CRLF1, LHX1, LOXL3, PPP1R7, LRRK1, DACT1, REPS1, CYRIA, FAM53C, CAMTA1, TNFAIP2, RHOG, LMF1, MEGF10, GNAL, TLCD3B, MANEA, UHRF1, KCNK12, ARF1, CP, HOXA1, CRIP3, TCF4, SPRY2, GCNA, MTERF2, IQSEC1, WFDC1, ZNF319, SHKBP1, FOXN4, MTHFD1, NRXN2, RCC1, KRAS, ZNF878, OPRK1, HVCN1, LSM6, GLUD1, TRIM26, CTDSPL2, JPH3, FTH1, NECAB1, MDH2, PRDX4, ERGIC1, NANOG, KIF15, PAQR8, JPH1, TUB, SLC45A4, CDK9, TKFC, FBLN2, THNSL1, HIRIP3, PIMREG, PTMA, ZNF628, PPM1G, CENPB, AMPH, APOL2, PNRC2, NDUFA10, RPL35A, CYP4X1, SREBF2, TMEM268, EMILIN1, NKD1, ST8SIA4, GNG7, RNF150, TMEM243, PCDHGB7, CDCA7, SKA1, BBLN, CDC5L, NAA30, SOX8, CSK, GPATCH2L, IFITM1, SLC2A6, VRTN, MYO7A, CEBPG, APLNR, AQP3, NDRG2, PTPRN2, UBE2I, SLIT2, TMSB15A, PRKCQ, VPS37C, GRPEL2, BMP2, PREX2, FBXL19, KNL1, CLSPN, CACNA2D2, NGFR, TOP2A, OC90, ZNRF2, RAD21, SHMT1, PPIL3, ELMO1, TMEM200B, TCERG1L, PLCB1, ENSA, LRRC55, FOXF1, YBX2, ZFP36L1, PPWD1, NCAPH, GRM4, CLIC1, FRA10AC1, CKAP2L, HSD11B2, ZNF718, DCAF5, ARHGEF16, RCSD1, OLA1, ACAA2, TSC22D1, PCBP3, KLF12, DAXX, NDUFA7, HJURP, COLGALT1, SCAF4, LMNB1, SF1, SP4, SNUPN, FOXM1, BLM, MTA2, PATZ1, MSGN1, ANPEP, STAU1, CTDSP2, RFXAP, DISP3, MRGBP, PDZD4, ZIC2, LRFN2, ADGRB1, LUC7L, PARP1, TMEM132C, KCNC3, DLL1, DLG4, CBX3, FOS, HCN4, SMAD1, IGFBP4, TMPRSS2, TNNT1, C1orf226, TMEM135, FADS2, HIPK2, NCAPD2, MZF1, PDE4B, ARID1A, ZNF558, ZNF287, TRMT5, SGCG, DLG5, MSI1, PLEKHA4, PCDH19, CRIPTO, TBX3, ASNS, SAFB, SRRM1, MYCL, PDXP, ZNF768, ZAP70, CACFD1, XPO1, LMO3, DCAKD, THUMPD1, GRIK3, GRM8, KIFC1, RPL23, UMODL1, CRTC1, IRF2BPL, CHRM3, WNT8A, B3GNT7, MESP2, ZNF710, ZHX2, ATOH8, PIK3C2B, COP1, ANP32B, PXYLP1, PSTK, C18orf54, LAPTM5, MCM3, CD9, INTS9, TEX10, RBM6, CACNG7, GFRA2, POU2F3, PCDHAC2, MAGI2, GGT1, REEP4, RHPN2, ETS2, SLC15A3, NEDD1, TMEM59L, SRGAP2, ATIC, SFRP2, ENOX2, SF3B3, FASTKD2, ATXN7L2, MCM2, SMARCAL1, RNF44, RRN3, EML4, PTP4A2, NR1D2, FAM222A, RTN4RL2, ADAMTSL2, MVD, NODAL, NDUFS8, YARS1, EFS, IRX3, TIMP4, FZR1, COL13A1, PINK1, PTGS1, ZMYND8, FGF18, HAS2, AGER, PCK2, ZC3H18, ABCD1, PGAP6, KPNA6, NAT10, NAGA, PDGFRA, TOE1, BRD3, MRAS, VWF, DKK1, RCOR2, KLF11, ZSCAN10, RYR1, ZNF704, ALDOC, NKX1-2, WLS, TESMIN, NDUFB4, PGAP3, NRM, PCDHGC3, CCNJ, PDE9A, RREB1, NUP160, CXCR5, TMEM97, SCMH1, RPL28, OAF, ATP1A3, PPM1J, RDX, ISM1, CRYBA4, KBTBD2, CDK5R1, KCNQ2, FLRT1, C1QBP, PTPRB, CLMN, KIF18A, TRIM71, RNF213, TEAD2, CACNG8, EIF4E2, ELK1, DDX3Y, TCEAL8, GDF3, JADE2, PDGFA, INCENP, PIK3R5, ZNF521, ZNF503, MSX1, CDK5RAP2, CACHD1, SNAP29, RASGRP3, SLC16A12, SH3BP1, CHRNA5, SLC7A11, SCD, BCAS3, ANKRD13A, HEY2, ARID5A, HSPA1A, CA2, TRMT9B, CALM3, DUSP4, HELB, IGSF1, PIK3R2, NCAN, URM1, EARS2, CD52, PLEKHG2, MAML3, DDX11, P2RY1, KCNK5, DAB1, SP8, SLC22A23, BUD23, SLC3A2, MYO1D, TGFBR3, ZNF726, CEP192, PRKD3, DPPA2, PTGIS, ZSWIM5, THEM4, LAG3, CDO1, KCNG1, HES6, LRRFIP1, YWHAE, TRABD2B, RXRG, POLE3, ZNF730, CDH23, MRPS2, GLIS1, ING3, SPIB, GPATCH2, XRCC3, MRPS15, TACC2, SLC6A16, IMMT, CACNA1E, EGFLAM, METTL25B, VWA5A, SATB2, CACNA1G, NCAPG, SMC1A, B3GAT1, ADAMTS3, ATG4C, CENPA, SHMT2, OLFM1, SRSF7, TIMELESS, LIPE, NHS, MBD3, SHC3, MRPS34, STT3B, HMX1, CERS6, CPT2, ELOVL5, C1orf94, ZBTB33, CERS4, PIWIL2, SLC1A5, DPAGT1, POLE, CDC20, KCNA5, DNAJC9, ALKBH2, IL4R, STARD3, TMBIM6, PRKCD, GALNT10, RBM15, BTF3, ERVH48-1, HSPA2, ECH1, BICRAL, GPRIN1, SPRED2, LRFN3, SYN1, BCL10, TRIM28, U2AF1, ARHGAP33, RPAP2, TENT4A, INTS7, SLC35E2B, MAP3K1, ZCCHC12, KIF5C, FGFR3, HNRNPD, LIG1, TNFRSF1B, LRRC4C, GMEB1, GSN, LIMD2, DAZAP1, NR5A2, HLTF, MRPL37, IDH3G, DZIP3, NDUFS7, FGD5, FAM181B, TMEM201, MDN1, PRDM2, BEX5, CD1D, ZFAND6, CDX1, SHISAL1, RAB11FIP4, TSPYL2, BSND, PLK4, TDRD5, AMOTL1, GINS2, GAD1, ACAN, KBTBD7, ARRB2, NHERF1, MFSD2A, CDHR1, SAMD11, ANO1, IDI1, FJX1, CMPK2, ACSS3, GABPB2, CZIB, FXN, PDE7A, VSTM2B, DCPS, ATF4, NEFM, C21orf58, SYT7, PRPF19, EED, MMP17, MAP3K3, ZNF384, PTPRS, ABHD6, SOX18, BDKRB2, CHEK2, HNRNPL, ALX4, MTERF3, KANK4, GABBR1, ARHGEF40, CEBPA, SLC9A6, TMEM74B, PRELP, CSNK1G2, KIF22, RAB39B, SPRY4, FBXW4, KAT7, ARL15, KRTCAP2, HOXB13, HELZ2, RPL27A, ZNF76, URI1, IQSEC3, SYPL2, APBA2, ZNF675, RPL18, SOX13, CCNB2, IREB2, SLC27A3, NID1, CUX1, PQBP1, NKRF, SLC7A3, TRIM14, PAX5, SLC29A1, EYA2, CCDC97, KAT8, EPHB3, LIN54, TRPV4, C1QTNF6, DDAH2, GOT2, TMEM51, MCM10, SASH1, SERPINH1, SLC25A23, CABP1, CCBE1, PHLDB2, DEDD, RUBCNL, UCHL5, PLEKHA3, FRMD4B, SIPA1L1, NADK2, KIF18B, MDFI, ZCCHC24, RUMY2, GPRC5B, AURKB, ZNF729, DISP1, AP2M1, THY1, USP33, MYPOP, PEMT, H2AZ1, CENPM, TTC39A, GCNT1, CTNNBL1, PDS5A, MMAB, TCOF1, SERBP1, NUDT15, GAREM2, CCP110, IMPA2, USP51, RDH11, ERCC3, PNP, STON2, HHIPL2, WDR24, MGAT5B, SH3GL3, UGT3A2, CDH3, PCMTD2, ATG7, WSCD2, FOXD2, USP22, TTC31, POLR2I, SRSF2, SULF1, GSC, TPST2, EBP, IPO11, CARD11, AIFM1, PTCD2, TMEM266, PI4KA, SYT13, CALM1, SLC15A2, ZNF165, TMEM129, ARPIN, TRIM44, GPSM3, JAKMIP1, AIP, KCNAB2, WDR72, RHEBL1, NECAB2, PDE6B, SPARCL1, EP300, JPH4, HADH, MLST8, SPATC1L, PPP4R1, SORCS2, CDH4, ZNF589, CDC7, ST3GAL6, CBX2, CNOT3, ICAM1, TCF7, BRD4, ZNF423, CCDC69, C2orf76, SRSF10, CORO7, URB1, TNS4, PTMS, PREP, APOBEC3F, BEX4, KIF26A, RSAD1, MEX3B, LEF1, NEDD9, GAL3ST1, DERA, CHAF1B, FGGY, TSPAN9, SSU72, INTS6L, HSPA12B, IBA57, GNAZ, IPO9, FLT4, DLGAP3, ANKS6, LSM5, SALL3, RET, TFCP2, CYREN, DDX60, FRAT1, C8orf33, NME4, QRICH1, LMO2, A4GALT, SIN3A, EIF3F, IDH2, PCSK1, G3BP2, CDCP1, FOXH1, STARD8, SRRM3, HMGB3, DES, MTRFR, NPFF, RRM2, SPATA6, MSH6, ATP1A4, ESPL1, PLEKHF1, PTN, AJAP1, IL23A, HSPA12A, DCK, TTLL11, TENM4, PFN1, TMA16, UBE2R2, ARL2, SPRY1, BAHCC1, WFIKKN1, ZMIZ1, TMEM154, IGSF3, CACNB1, ZC3H4, CENPH, RPS3, TACC3, ZNF281, PKDCC, SNRNP40, MMP25, E2F2, EIF5AL1, HOXD1, CXCL12, STOX2, PIP5K1B, CYP2R1, RPS2, RBBP4, TNS1, NR2F6, ACTB, EEF1A2, PPIL1, POLR1H, CTDSP1, PSD4, ZNF395, BST2, MYO3B, SRC, SPAG5, ENO3, FDX1, CMIP, RPS15, IRS2, FIZ1, SARDH, NT5M, SGF29, CIB2, NPM3, UBL4A, DOCK1, PPP1CA, USP7, BTK, ZNF585B, NSG1, EIF3K, GALNT14, NUSAP1, FAM110A, GABRB2, NDUFA3, PHACTR1, ABCA4, TBL1Y, GRK3, CDCA3, PCDH7, NEBL, NANOS1, SNRPF, ZNF257, MSL2, CORO2A, ALDH16A1, IFT140, ZNF414, NDUFA12, ZNF492, XTBD1, SCN5A, LBH, POMK, MCM4, SPDL1, TIAM1, GABPA, AK4, ANKH, SLC7A5, TUBB, CRYBB1, MAFB, TMED8, EXOC3L2, FAR2, BCKDK, OGDHL, WDTC1, RPL38, GADD45G, G6PC3, RESF1, DMC1, HAPLN3, FOXC1, GRB10, GSTA4, TCHP, STAT1, MOSPD3, KLHL15, SAMD3, THBS4, HDGFL3, EFNA2, C2orf72, SMARCD1, HTR3A, PPM1H, CD4, PSRC1, TCN2, LPIN1, HSPA8, FANCB, CSNK2A2, SEPHS1, EEF1AKMT1, ARHGAP20, INAVA, DNMT1, SGO2, SNRPB, TOP1, ATP5MC2, RASA3, DTX1, IRX5, PPARGC1B, ZNF680, HLA-A, ADAMTS10, NLRC3, NOTUM, ASS1, CNTFR, ARHGEF2, TARBP1, RPH3A, C17orf58, PASK, MYBL2, PCDHGA11, ZNF518A, GNG4, PANX2, EIF4A2, FNDC5, SYT17, EEPD1, TDRD12, DYRK3, CRY1, ARMC7, CCM2L, AHSA1, PATL1, EBF1, KCNS3, PPP2R2A, PRPS2, TERF2, SERPINE2, ATP1A2, ETV6, ADNP, ATF7IP, TIPE1, PAAF1, SEMA6C, PGM1, SFPQ, DUSP6, LSM2, NACC1, KCNH2, CCR7, FXYD5, MATN3, SUCLG2, MIS18BP1, TRAPPC10, EOMES, HYLS1, ATP12A, GRM2, ZNF285, FBXL14, HMGA1, ALDH3A2, DHCR7, OLFM2, CAMKV, PHF20, HAS3, MTX2, ARAP3, SNED1, HEXIM1, SMAD5, TAF15, PCDHGA10, C14orf93, SREBF1, BIN1, TBC1D5, FSCN1, HMGB2, ATP6V0D1, CAPN5, BCL11A, TNFRSF1A, PTBP1, SEMA4C, BCAM, TYRO3, FBN3, CHRD, RYK, SH2B2, YAP1, SLC8A2, SLC37A4, FAM117B, CTSK, KCNE3, LHPP, LTV1, PPP1R17, ODF2, TRAPPC6A, TRPM3, NKAIN1, SETMAR, CCNT1, MERTK, GATA4, AAAS, PCDHGC4, NUFIP1, BEND3, SDHA, HCFC1, RYBP, ISLR, UBE2S, ZZZ3, CHTF8, NFS1, EPOP, ARRB1, SAE1, INSIG1, ACO2, MSH2, HMGCS1, DLGAP5, CCNB1, ASPHD2, EMC4, CLK2, ARHGAP11A, LYAR, HS3ST3B1, VEZF1, DNAJC1, STAT5A, ADISSP, CHAF1A, ITGA8, RAB8A, CCDC124, UNG, SSBP4, CNTRL, APOBEC3D, SDK2, HLCS, INTS3, ANKRD10, TNFRSF11B, BTBD2, ZBTB46, ZNF616, FDFT1, ATXN7L1, CCDC167, DMKN, EDAR, BRAT1, DLC1, MRC2, AIF1, MAP4K1, KIF20A, LRRN2, DPY19L1, REL, ACTL8, TNIK, SNX30, SNX8, RAVER1, PCED1B, ITPR2, RPL32, COL9A2, TNFRSF8, GDAP1L1, FKBP5, IRF4, TPX2, VSNL1, ALG3, DGLUCY, PPP5C, UBE4B, GRIK5, ARAP1, SLC16A13, ST6GAL1, PRB3, EZH2, PIGW, FMOD, KANK2, UCK1, GPC3, PDE6G, ZNF551, CLIP2, RBP1, ATP5PD, LY6G6D, ADCY1, COA7, SLC25A1, TFAM, IL6R, OPTC, PITPNM3, B4GALNT4, DCAF11, GLTP, SNAI2, HOXD13, CHD3, MDC1, CYP1B1, PKD2, EXOC3L1, DNMT3B, STMN1, ATAD2, CST1, VASH1, HDGF, MYRFL, DOK4, DNA2, BIRC5, PLXND1, GABBR2, MCF2L, SPIN1, TGFB1, TRIM62, ADCYAP1R1, DTYMK, LAPTM4A, NDUFAF4, SNAI1, MEIS3, NTNG2, TDRKH, LSR, TMEM37, FDPS, RXRA, SLC9A1, CPT1A, RNF122, PCGF1, MRPL22, RHNO1, PLK1, SF3A2, HDAC6, COMMD7, TMEM256, TGFA, COL6A1, SCG3, FASN, SOX12, ENG, ACVR1, LMO1, SRSF11, SBK1, COG2, BORA, KDM7A, DLEC1, KIF4A, CITED1, SIPA1L3, RNPS1, JMJD8, RPL7A, DDX25, CKS1B, GIPC3, PCDH8, SNCG, ZNF207, PCYT1B, PITPNC1, H1-10, RCBTB2, CASQ1, MIF, EGR3, RNF24, MKI67, CEP85, WDR5, NIPSNAP2, FZD7, PRPF40B, DCLRE1A, CDH11, MIS12, ARSL, CPLX2, CDH1, SLC7A14, MSI2, HNRNPA1, NPHP4, YAF2, ADAMTS17, LRFN1, CDKN3, TMPRSS13, KHSRP, EXOSC5, SYT12, CLEC2D, ERBB2, COMMD6, SCAF8, ZNF609, SPTB, GTSE1, HAP1, PDSS1, PPIF, IGSF21, ANP32A, TMC6, ZNF714, SH3RF1, SMARCA4, SPATS2, CDC42EP4, POLA1, FAM120C, RAC1, NRGN, PLA2G3, INSYN1, PARPBP, DNAH3, ACAT1, CDT1, TOMM6, KDR, CLYBL, CACNA1C, GRAP, GABRP, CNIH2, PYGM, KANK1, APOBEC3G, GTF2I, FHL3, DUSP7, PARP8, CKAP2, ERI3, BTRC, CACTIN, RHOBTB2, AGO3, TROAP, SVBP, RPS4X, SMARCC1, DDX39A, DUS3L, NDUFV1, CSKMT, FAM53B, HDAC3, RPL8, SACK1D, CA12, SHISA6, EFNA4, MMP9, PDE4A, ERC2, MESP1, TBL1XR1, PIPOX, CLUH, SKA3, ZBTB12, MSRB1, RPL15, URB2, DLD, PTH1R, RHBDF1, PC, ALK, PPP2R2C, LDB2, ZNF106, RAPGEF3, TRAF3IP2, CDC14B, PRR11, SYNJ2BP, CDC42BPB, ABAT, PYGO1, PTEN, SCNN1A, VSIG10L, RAB11B, GRK5, PCDHA11, MTHFD1L, PCBP2, ATXN2L, SLCO2A1, NPRL3, SNRPA, DLK1, SH3RF2, CHI3L1, GAL, TMEM116, DERL3, DTX2, RNF26, COL6A2, MIXL1, LRAT, EBF4, MON1A, PARP11, PER2, GEMIN4, CKS2, TSHZ1, TWSG1, CDH5, IGLON5, MACROH2A2, CX3CL1, AP3B2, IKBKE, ZNF703, ZNF33A, SLC16A5, LCK, NABP2, SNAP47, LSM14A, VEGFA, TMEM177, ASF1B, IL12RB2, GRIK4, AMIGO2, IL17RB, IL17RD, NUP50, LSM14B, RASGEF1B, ZNF792, PPP6R3, EPHA1, DDX28, LIN28B, PTPRG, ARHGEF39, HSPA9, ARHGEF6, CHEK1, OGDH, R3HDM2, PALD1, MT1F, LRRC4B, RNF19A, ADD2, AMH, CDC23, EMSY, PER1, AXIN2, LARP7, NCAM1, ZCCHC14, C8orf82, MPP2, PIP4K2B, HS2ST1, CPSF6, RBM8A, USP3, NRIP1, SV2A, TMEM108, SEMA4A, INTS13, HUNK, TMTC4, PLXDC2, HNRNPAB, RNF169, ANKRD44, C9orf40, CACNA1H, NUCKS1, TGIF2, ANGEL1, CDCA7L, ZNF672, CDH20, SLC33A2, ZNF300, TNRC6C, ERICH2, THRA, ETV4, HNRNPA0, NGEF, SLC25A39, AK6, SUSD2, CNRIP1, ADORA1, GAS1, SMARCB1, NCKAP1, ELFN1, POLR2B, SALL2, PITHD1, PAN2, PDE1B, POU2F1, LAMC3, TTC23, ZFR2, PPP2R1A, TPBGL, CHDH, DHFR, HMGN2, CPNE4, FGF8, TMEM179, CHD6, ZNF724, CBX1, TCF20, PPP1R16A, TECR, LARP1, CXXC5, LTBR, RNASEH2B, SAP30L, PITPNM2, CEP57L1, UNC13A, DGAT2, PLEKHA5, ERG28, CDK8, SHF, PRRT3, FAM110D, SEMA3F, CD101, TK1, PHLPP1, ECSIT, GLI1, LGI1, ENPP2, FIBCD1, NAA16, SIX5, KLF13
